Paper: PMC4339584
Source: Rummagene, which extracts columns of genes from supplementary tables. Genes are given as human symbols even where the study used another organism, and not in the table's order.

Column: ppat.1004652.s008.xlsx-ECs_p_0_001-gene
Caption: of 2,448 enriched clusters mapping to both the KSHV (219) and human (2,229) genomes (**S1 Table**)  Enriched clusters in human and KSHV genomes.The coordinates for all enriched clusters in the human and viral genomes are listed for both the high and low stringency datasets. The first sheet provides a description of the data found in each of the columns. The additional spreadsheet contains the data.(XLSX)  Click here for additional data file
Genes (539): MUS81, CDK19, ARL16, RAB11FIP3, ACAP3, PPP1R12B, GAK, CENPL, TBCD, NCKAP5L, PCMTD2, NLRC5, CHRNA5, GPHRB, RPL18, RAB7A, STK11, CLEC16A, MRPL12, SYVN1, LAMC1, SKI, ZFP36L2, MAD1L1, CNNM4, COX5A, TRNP1, ACIN1, DIDO1, RRP12, PSMC5, C19orf25, CCNL2, CAMSAP2, RAB11B, MYCL, ZGPAT, USP9X, SNRNP200, MFGE8, DAPK3, ABTB2, BAG1, NOL6, KIFC2, TOLLIP, TENT5C, SNAI1, MLXIP, ANAPC2, HNRNPD, ZBTB11, RPS2, MKI67, PLEC, IER2, SPG7, HIP1R, HK2, EPB41L4A, DLL4, MRPL34, CLK2, DNLZ, PILRB, TMEM43, CUL9, EXTL3, TEX261, MAN1B1, SRRM2, PPM1B, UBE2I, PPP6R1, ABCA5, EPOR, TYK2, SIPA1L3, ALYREF, UBR5, PCNX3, ECD, CPSF6, DNMT1, QSOX2, UHRF1, GINS2, NXN, WDR26, MCL1, BRD2, CCDC71L, RNPS1, MYBBP1A, C21orf91, POLR2A, DUS1L, SNAPC4, UBXN4, DAZAP1, RFC5, CSAD, OAZ1, GADD45B, MAST2, CALR, RPTOR, CDK11B, TMPRSS9, HSPD1, DUSP5, CHERP, TCP1, FSCN1, PMPCB, EEF2, P4HB, FBXL18, TIMM29, SEC16A, ATP1B2, TNPO2, CACTIN, SPPL2B, RHOB, GPHRA, JUND, RELCH, ARFGAP1, SPAG9, TENT4B, SLC25A3, TEDC2, GCN1, PURB, MAPK8IP3, FZD5, GUK1, FUS, INTS11, EEF1D, MOGS, CLASRP, INCENP, RBM45, WDR97, ST3GAL1, SLC25A10, ANKRD11, TACC3, ZZEF1, PTDSS2, THAP3, PCP4L1, HSF1, SLC45A4, SPEN, TK1, PKD1, LRPAP1, AHDC1, HNRNPAB, MTRFR, RIC8A, CDV3, PCNA, BAIAP2, PCYT2, NOM1, CCDC85C, SCAMP4, TUBGCP6, HAPSTR1, ATF3, HARS2, LENG8, PABPC1, GCDH, UQCC3, POLD1, ATG2A, POLR1E, NCBP1, EEPD1, POLR2E, CEP350, HGH1, RGS22, THOP1, SPOUT1, DPM1, ZNF687, C1orf52, PCDH10, SCAP, RFNG, RPUSD1, ABCA7, WDR59, ANKRD30BL, CEP95, SCRIB, ORAI2, SPSB1, HERPUD1, SCAF4, GET4, RRBP1, EHD1, MAF1, JPT1, SOCS3, NRBP2, DCXR, PLXNA3, KCNV1, GSTM3, GGA3, IER5, GEMIN7, NAPRT, NPR3, METTL13, MAT2A, TNFRSF10B, SRSF11, H2AX, WWP2, UBXN6, CSTB, IQCN, ZFTRAF1, NOP14, PDZD8, ASB6, ZFC3H1, COQ10B, BIRC5, TRIM72, MYO9B, NCOR2, GPS1, TUBGCP2, BSG, PTMA, RUVBL2, HES1, ANKS1A, PNPLA2, EGR1, ATP2A2, TNFSF9, ARIH1, ZNF598, HNRNPH1, SBF1, EDC4, RBM12B, AKIRIN2, PLXNB2, INTS1, TBC1D10B, DNAJB1, SDF4, NUBP2, CRTC2, UBE2O, DEDD2, RAVER1, TNFRSF10D, PCBP2, MYO1D, TRAF4, GGA1, PARN, PLPBP, GLS, KLHDC4, PRKCA, TONSL, H3-3B, PIEZO1, FAAP100, PPP1R10, EPPK1, NCAPD2, FLII, COASY, ACTG1, WNK1, IMPA1, ASPM, MAP2K3, NOC2L, UBE2S, TMED2, AACS, ASAP1, ZNF276, MAP2K2, PPP3CA, HNRNPM, PPIL2, SH2D3A, GNAS, RRP1, FABP5, POLG, PNPLA7, SFPQ, SRSF5, SLC12A2, PLK3, NCAPH2, FBN1, APC2, ZNF251, FAM174C, SMC4, MSL2, SF1, COLGALT1, UBAP2, KIF18B, RHOT2, AHCTF1, USP36, STARD3, REXO1, SRRT, WDR74, CD81, KDM4B, TADA3, URB1, GALNS, FLVCR1, TUBB4B, MAFA, PLIN4, AKAP8L, KCNAB2, DDIT4, FTSJ3, PTP4A3, DMPK, HECTD4, ATF4, SNX14, AFDN, RPS16, ELOA, ROBO1, PPP1R15A, PSME4, FGF18, ATXN2L, NUAK2, KRI1, ZNF490, NDUFC1, RSBN1L, AKAP8, TPI1, SLC7A5, JUN, ECI1, VPS53, OXLD1, TMEM259, ZNHIT2, UBR3, MTDH, LRPPRC, ACLY, OGA, CEP250, KCNMB3, SMG1, PLIN5, RECQL4, SACK1D, NAA10, TMEM120B, SETX, HSPH1, FBRSL1, DNM2, MYO18A, C17orf100, THSD1, CLPTM1, FLNA, POLE, PSMD2, DDX5, GMCL1, INSIG1, TAF4B, SLC38A12, SLC20A1, RNF10, GOLGA2, PISD, RNF181, ABHD17A, SUPT5H, SLC9A1, RASD1, PRRC2A, RPL8, PPP1R15B, FANCA, FOSB, RPL32, BRD10, BRD4, ARHGAP26, ROCK1, SRF, RNF213, CEP43, SOCS1, ATP8B2, ICAM3, SURF2, ACTN4, UVSSA, RNF223, ARHGEF26, ARL4D, CYB5R1, SETD5, MARS2, GPI, MSX1, JUNB, GALK1, OSBPL8, L3HYPDH, POU2F2, INTS6, TFRC, CAPRIN1, LARGE1, NARF, BTG1, THBS1, RNF126, STX1A, PRKDC, CITED2, TSC22D2, NDUFB10, HAUS8, BIN3, MAN2B1, PCBP1, PCID2, STAT2, LIMD1, RECQL5, DEPTOR, IFRD1, HIRA, CHLSN, CAMSAP3, TOP1MT, XAB2, EIF3B, SPTAN1, TRMT44, BRD9, IGF2BP3, MON2, STUB1, KIAA1614, FBXL14, FASN, ARHGEF11, LDLR, GPAA1, AP5Z1, ATRIP, ZNF707, BCL2L11, PHRF1, VDAC2, PYCR3, SERBP1, TOP1, PMPCA, GOLGB1, CREBZF, PIM3, SLC38A10, AP1M1, PPP1R16A, SMARCA4, TLNRD1, NELFB, ZFP36, GCH1, YBX3, TMEM69, MYC, CDC25B, HLTF, GBF1, CHTF18, ARHGEF12, GGCT, TSSC4, GPX4, TOR4A, SIN3B, TLE3, ZNF212, SNRNP70, NAT9, TM9SF3, NDRG1, RERE, SLC1A5, MICALL2, NT5C, DDX41, GNB2, PRPF8, GFUS, HGS, MKNK2, APBA3, CORO1A, FAM110A, DALRD3, JTB, CPSF1, TIMM44

Column: ppat.1004652.s008.xlsx-ECs_p_0_05-gene
Genes (1557): MOB2, NOM1, KCNAB2, SLC35D1, CD2AP, MLXIP, SOCS3, VAMP1, TICRR, MARK3, ICAM5, ACTB, MAN2C1, CAP1, DHX34, HLTF, EMP3, KLHL15, CD81, ZNF212, CXCR4, FAF1, UBN1, WDR26, KDM2A, NELFA, PPFIBP1, SLC1A5, STX1A, SPPL2B, PLPBP, TPT1, NOL6, HAUS8, C21orf91, SMAP2, NPEPPS, GADD45GIP1, SLC39A7, CHTF18, ID3, PCNT, PDE4C, ROCK1, SUN1, BIRC5, POLR1A, FBRSL1, RAVER1, HNRNPL, CDK12, DNAJB1, ST3GAL1, KHDC4, VCL, NIPA2, CSTB, RELCH, CCDC85C, TMEM69, SOWAHC, FAU, LETM2, FBXW9, FAM91A1, HYOU1, HSPB1, BUD31, RHOT2, ATP1B3, PMPCB, SNRNP70, ATF3, ESYT1, THOP1, MYLIP, MKNK2, CYTH2, UVSSA, TRAPPC2L, POLD2, PKD1, SLC5A6, PHLDB3, FAM110A, ABTB2, INTS2, EEF1D, SFPQ, THOC2, DEPTOR, POLA1, BAD, DUS1L, PHPT1, KDM5C, ATXN1L, KHSRP, PLPPR2, TAOK3, FBXL18, HSP90AB1, WDR45B, KRABD2, PMM2, PRPF8, THRAP3, ACSBG1, LUC7L3, RHOB, CHST2, NXF1, MTHFR, PRKACA, TSEN54, CADM2, FASN, GGCT, CHAC1, ATP6V0C, PEX6, TEX261, RPUSD3, TASOR2, POLR2E, RIF1, GLG1, NAA50, TBCD, ATG4B, THAP3, FAM168A, PCNX3, DDX5, EIF2B4, RUNDC1, MRPL34, VWDE, IER2, PPP1R12C, MDN1, OXLD1, TATDN2, MAN2B1, HELB, HNRNPH1, VASP, RND1, UQCC3, HNRNPD, ARL4C, GPS1, XPO6, NUSAP1, CNNM4, NUMA1, GLUD1, ZFP36, GINS2, NDRG1, PPP1R16A, KIAA1191, COX5A, PPM1D, BORCS6, SPRED2, TBC1D14, SNRNP200, CPTP, PRCC, CIAO1, RNF126, ENO1, PTK2B, TRIM72, RBM15B, NEK1, SF3B2, SMG1, CCDC134, GNPTG, WDR3, GBF1, JUND, CREB3L2, ADCY7, IFFO1, MED29, NLK, PRKCSH, OAZ2, MINDY2, PSMD2, COLGALT1, TOR1B, TRIM25, HDGFL2, RBM45, SMC4, FGFR1OP2, VAMP5, NDUFS1, GPATCH2, SQSTM1, XAB2, ZMAT3, VPS53, GFUS, ARPC5L, SERPINB9, ACIN1, ZMIZ2, RSBN1L, TSC1, TPI1, MXD3, DDN, ZNF281, IKZF4, SMG6, EEF1A1, SMARCA4, FKBP8, BLTP2, CEP43, NDUFV1, RBM6, NUCB1, AHCTF1, ELP1, UBR3, RAB11B, PRRC2B, KIAA1614, C1orf35, MAFK, VPS13B, FBXW7, NDUFC1, AKAP8L, CHST11, ADK, MRPL58, USP53, HYCC1, RANBP2, GNAS, ANKRD50, RBM28, MORC2, PCOLCE2, CNNM2, KCNMB3, KIAA0930, SNRPD3, TACC1, DAZAP1, SNX18, HSPB8, PFKFB3, THSD1, JPT1, PPP4R3B, G6PD, MLEC, AFF1, LENG8, FBXL12, RELT, SUDS3, YBX1, SMARCA5, BAG1, POLG, TMEM208, PMVK, ATG16L1, SNX31, RBM42, NECAP2, UBR2, TBC1D24, ASL, PABPC1, RFX7, PIEZO1, PEG10, SEPHS2, UBE2J2, GPHRA, PDCD6, AACS, GGA3, C2orf81, ADAT1, CDIPT, TDP2, SNAI1, KANK2, SGSH, NDUFAF3, C21orf58, PTGES3, CDC34, STX5, BOP1, RASD1, MKI67, RAF1, TMEM43, MCRIP1, SHMT2, HNRNPA2B1, GPATCH8, CNP, EXOC7, HDLBP, HSF1, EFCAB14, OXCT1, INAFM1, TSC22D2, CRISPLD2, TRIM2, AKAP13, PTP4A2, GTF3A, SRRT, PKN1, NOC2L, TONSL, BYSL, SLC66A2, FBXO28, GALK1, SLC35E1, PXN, INTS1, ERCC3, ATP1A1, CUL9, KCNQ5, CREG1, SECISBP2, GSTM4, STK17A, DPP9, CEP95, PELP1, TBC1D10B, HAUS3, BTG1, ZNF292, BAG6, TMED4, UHRF1, EYA4, TRAF4, GTF3C1, EPS15L1, SAFB2, ZNF324B, IGF2BP3, GNL2, GNAI2, TIMM44, DMWD, CDC37L1, RPL32, PMEL, HEXIM1, DEPP1, URB1, IRF4, TRNP1, ANAPC2, ARHGEF26, ODR4, PNPLA2, EXOC3, GCAT, PCYT2, APOBEC3C, OAZ1, RPL27, PMPCA, ANTKMT, IKBKB, RAB11FIP1, ZNF687, TM9SF4, DESI1, UQCRC2, MARCKSL1, MSRB1, BPNT2, PISD, CCNL2, PPIA, ERCC1, GYS1, RPA1, TSC22D3, DEDD2, RPS16, THADA, PCBP2, COPA, GMCL1, ZZEF1, SLC25A46, GATD3, KIF22, HSPD1, SDF4, TMEM120B, LDB1, NTRK2, NCLN, RNF213, CDC20, NUBP2, RGS22, SRM, POLE, AGFG2, RPL36, NARF, HERPUD2, MYBBP1A, TRIM28, PRUNE1, DCXR, SRRM1, ATXN2L, GSTM3, MIDN, NDUFA6, PPP1R15A, PDE3A, POTEE, ATAD3B, HAPSTR1, RRP12, JUNB, GLUL, SLC45A4, ACD, JTB, MIF4GD, ZNF263, UBR5, EML4, RPS15, AFDN, RITA1, PRPF6, SURF6, HK2, KIFC2, TK1, GOLM2, HGH1, THBS1, ZBTB3, PCMTD2, HSPA5, AP1M1, PLXNB2, NCKAP5L, LRPAP1, ZCCHC8, UNC119B, TMED2, ZNF394, LTA4H, DDX55, POLR1D, DLG2, TPP2, TMEM131, SMARCC1, PSMA7, STARD3, MRFAP1L1, TENT4B, TOLLIP, SQLE, SRRM2, TUBB4B, APBA3, LIMD1, C3, PMM1, FGF18, TRMU, SF3B4, HES1, BRD4, PKM, PCF11, GTF2F1, MRPL4, FAM32A, SKI, SLC38A12, L3HYPDH, CHCHD7, CCDC124, PLEKHO2, MYBL1, PRKCI, POLD1, PPP1R15B, DIO2, ADAM15, CEBPB, CACTIN, RAB2A, PABPC4, RRP1, GBA2, BTBD19, ARIH1, COX7A2L, DGAT1, CHMP4B, RAB3GAP1, CSNK1D, RHOV, KIF3B, RBBP6, SPEN, ALYREF, ZNF574, ADAM17, SCAP, P4HB, UBXN4, SLC39A14, RAP2B, KLF16, NMB, CCM2L, PARN, CERS6, EIF5, METTL13, PHB2, DLL4, SLC4A1AP, SND1, MAP1S, RPUSD1, GID8, ATF4, TCOF1, FUBP3, ELOF1, E2F4, KIF1B, EIF3G, SYNGR1, YWHAQ, ZBTB11, TRIM52, BRD9, DDX39A, ZNF324, RNF10, RABGEF1, HOMER1, UBA5, ZNHIT2, KDM4B, PTCD3, PDPK1, RTN4, LGALS1, SERBP1, TLNRD1, DMPK, BICD1, BIN3, MAP3K7, H2AX, UGT8, HIRA, PPIL2, OSR2, ATXN2, CHRNA5, AREL1, MAPK8IP3, CDKN2B, MTMR14, HECA, PNPLA7, CAMSAP2, CHAF1A, TPRN, USP49, VCPIP1, DDX23, DR1, VGF, NFKBIB, ATP2A2, CDC25B, FN3KRP, CDK6, FUS, SASH1, EIF4G1, TRIM37, TARDBP, USP48, SLC60A2, NBPF20, PLEC, MAN1B1, CRACD, PIGM, SNAPC4, MYC, RPAP2, ZFTRAF1, CHD2, FBXW5, NAPRT, COQ10B, SEC13, NDUFA2, ING1, DYNC1H1, SLC25A19, MOGS, TIMM10B, MSX1, TAF4B, GEMIN4, BICD2, ATP6V1E1, FOXP1, CNOT12, RFC5, HECTD4, BRF2, SCAMP4, LARGE1, AFMID, RRP9, PYCR3, GPX4, ATP1B2, TBCC, TAF3, REXO1, CAAP1, RPL18A, PLXNA3, EFHD2, OGG1, IRF1, NRGN, C19orf47, ARHGAP26, SLC25A28, RPS28, TADA3, TNPO2, PCDH17, FANCA, EDF1, FHIP1A, PRRC2A, NUP188, ASF1B, CENPL, TOGARAM1, DDHD1, CDV3, GPR107, HSPA1A, PPP4C, ZC3H18, RUVBL2, C1orf52, SOD2, WDR83, POLR2A, NELFB, KRI1, RPL13, ZFP36L1, SCAND3, ATP5IF1, HSPA2, SLC33A2, FBXL6, SLMAP, THAP2, TIMM29, TOR4A, PLAGL2, BRD10, CEP250, USP18, TNFSF9, PACSIN3, RNF168, ERBB3, LONP1, ING5, ACLY, CD46, MRTFA, PSME4, SEC16A, POU2F2, RRS1, CHLSN, SOCS1, SLC25A25, EPM2AIP1, CHST12, ASAP1, ASXL1, TSR1, FAM222A, WDR6, HDAC1, WWP2, RNF121, CSRNP2, H2AC20, HIP1R, DIPK2A, DDTL, PTBP1, FAAP100, ATAD2, PSMB4, RECQL, AAMP, CDK19, STAT3, ARL16, RANGRF, SUOX, GCH1, APEH, CYB5R1, GADD45B, PPP2R5A, RTBDN, POR, PANK4, MYH9, AHDC1, PCP4L1, EEPD1, SLC35E4, ZNF331, H3-3B, QSOX2, UBC, RBM22, SDC1, NXN, ANKFY1, TUFT1, COQ8A, KHDRBS1, SH2D3A, FLNB, ZBTB7B, ANKLE2, ZNF34, PCDH10, RAD50, FAM120A, FBXL14, IL6R, ATP6V1F, EEIG1, ARHGDIA, JARID2, PTMA, C11orf96, ALDH1B1, RNF125, TRIM41, SLC7A5, MACF1, MDM2, HLA-E, RPL18, SMARCD2, NCAPD2, B4GALT3, ADPRS, MFGE8, EFR3A, SSU72, FAM174C, SRF, APRT, TMEM259, BTBD2, ANKRD46, SHARPIN, RPLP1, TMC6, ZNF385A, AGAP3, AFTPH, CAPN15, CADPS2, GATAD2B, TBL2, SF1, SPSB3, FABP5, CLK3, RNF223, LDLR, SLC35F5, TAF6, RFNG, PLK3, AUP1, MYO9B, BSG, STAT2, PPP3CA, IVNS1ABP, TLN1, CITED2, PNRC1, TACC3, STK35, DHPS, ANGPTL4, EIF4A3, NASP, PITHD1, TRAF7, CCNYL1, BRAT1, TRIM4, GRIN2D, CBX6, PI4KA, DDX42, OSBPL3, EDC4, BSDC1, BAZ1B, ORAI2, YJU2B, NDUFB7, DMTF1, SLC38A10, RTF1, RNF149, PNP, CPD, ID2, FBXO32, TCP1, RECQL4, SMCR8, FAM53C, MIA3, OGA, CDK13, ATRIP, SNAPC2, UBP1, HLA-A, PUF60, MED13, SRSF11, C2orf69, SCRN1, POLR2B, PSMC5, MLF2, TUBB4A, PLOD1, MCL1, AP1B1, SRSF9, ZKSCAN5, SACK1D, LMTK2, LSS, UBR4, EIF3J, CARM1, ITPRID2, LGR4, PDIA4, DNLZ, FOS, AP3D1, DHX9, PTP4A3, EIF3B, MARS2, TOP1MT, TSC2, ZKSCAN2, PPM1B, NOP14, MRTO4, NKTR, GPI, DDB1, NAP1L1, ACTN4, NCBP2, PCNA, PRMT2IP, ZSWIM8, MAPKAPK5, CTDP1, STK10, FOSB, PCBP1, COASY, LPIN1, ELOVL5, DDX41, FLNA, ILK, SRSF5, SETX, KCTD5, TSSC4, FAM53B, DENND1C, PRKCA, DIDO1, AKAP8, ZDHHC5, KMT2C, SMYD5, FZD5, SLC4A2, BRD2, WDR97, MAN1A1, HNRNPAB, ZNF251, GPAT4, OXR1, NECTIN3, ZBTB20, CREBZF, TMEM64, TMF1, VPS28, LPCAT3, NACC1, TRIAP1, CRY1, ADAM22, PTDSS2, TUBB, USP9X, ANAPC7, WDR55, APH1A, ETNK1, IMPA1, IARS1, SMURF2, PGAP6, LMF2, BTAF1, CIZ1, USP36, ITPR2, ATM, HARS2, MAFA, ZNF598, RASSF5, NUDT16L1, CHAMP1, RBM12B, CEP68, CLEC16A, CDK11B, MTIF2, ZFP36L2, NLRC5, SEC11C, FAM222B, FSCN1, TFIP11, FIBP, TCTA, SFSWAP, KCNV1, RNPC3, TTC32, IER5L, PPTC7, HNRNPUL1, MAN2A1, CHD4, SSRP1, FCHO1, ACTG1, TUBA1C, SLC39A3, MRPL28, GPHRB, FRAT2, CD37, PCID2, VARS1, ARHGEF12, TNFRSF10A, HSPH1, KLLN, SLC25A3, RRBP1, RECQL5, ABCA7, NDUFB10, DENND1B, RNF40, MPV17, CIRBP, CDC37, SLC25A39, POLR3E, HIP1, EXT1, APAF1, SLC12A6, PDE12, RO60, KIF3C, IFI30, EIF2B2, SHC4, SGPP1, PMAIP1, PER1, WDR59, HMGB2, LMNA, IRF3, CCNL1, ITGA6, PHF8, EHD1, SGTA, INCENP, TOP1, ABCA5, CEMIP2, DIABLO, MTDH, SLC12A2, DUSP1, ANKRD30BL, PLCG2, KLHL21, ITPR1, SPG7, GOLGA3, AHNAK, WNK1, GLS, ULK1, DNAJC1, MUS81, AGPAT5, ZNF526, NOP2, CCDC85B, YEATS2, TMPRSS9, SUPT5H, CLPTM1, FAM186B, TMEM131L, INTS11, MAT2A, UGGT2, TENT5C, RPTOR, DIS3L2, NDOR1, NDUFAF7, MYCL, NRDC, SF3A2, HSPA4L, FDXR, EEF2, PPM1L, TOMM40, SURF2, HLA-C, VIM, PRPF38A, HEATR5B, ATG101, GPC5, TSC22D4, EXOC8, ACAP2, POLR3H, NAA10, WDR74, CDKN2AIP, GGA1, TTLL4, VPS39, CLUH, ATP8B2, MSL2, ANKS3, RAB18, YTHDF1, DPYSL2, GEMIN7, LSM14A, SPTAN1, MICA, FBXO46, FAM219A, GCN1, PGS1, MED26, MAP2K2, LUZP1, PURB, DIMT1, NUP214, CEP131, ASCC2, ZGRF1, ANXA2, KLHDC4, PPP6R1, USP15, CLCN7, MKRN3, PLSCR5, SPCS3, ILF2, DCAF4, NF2, MYO1D, MCM7, GNL3, YBX3, MICALL2, KMT2D, MAST2, PPFIA1, ZNF791, HSPA1B, GAK, TYK2, ECI1, ZER1, ECD, RRP7A, GET4, MRPL55, ATP6V0D1, RANBP3, CALR, FLVCR1, TUBGCP6, STK11, GPATCH4, CRY2, RBM17, UBXN6, PDAP1, UBAP2, SYNM, EXTL3, DAPK3, ATP1B1, ADSL, GALNT10, NUCLEOLIN, INTS6, PPP1R12B, DERA, DUSP5, SIPA1L3, NCBP1, AHCY, P4HA1, HLA-DPB1, ISG20L2, SCRIB, NBPF15, IQCN, DPM1, GALM, MAPKAPK2, TRIR, AZIN2, TNFRSF10B, HEY1, ARHGAP21, TRIO, BAIAP2, PLIN5, PRKG1, ZC3H10, HPDL, CHERP, NBPF1, SLC16A10, AMPD2, PPRC1, RPL8, H1-10, STT3B, PML, MCUB, SPAG9, TYW1, CD320, SPSB1, SNX19, HNRNPM, DNAJC14, PDPR, ARHGEF11, GOLGA4, ZC3H12A, ANKS1A, VDAC2, ATG2A, SLC25A4, RNF181, SBF1, ROBO1, CAMSAP3, MEX3D, SRGAP1, RERE, RAB11FIP3, PRKAR2A, C1S, GALNS, GPAA1, CCDC90B, MYO18A, LRPPRC, AP5Z1, RBM10, DNM2, NPR3, GADD45A, ASPM, C2orf68, UPF1, ARL4D, MYBL2, PLIN4, NAV2, CBX4, SCAF4, PHRF1, CORO1A, CDK2AP2, CHD7, MRPS30, POLR2J, EMC6, UBE2S, SMPD4, SYVN1, TRIP10, ABHD17A, HERPUD1, GUK1, EIF4G2, ZGPAT, RNF123, VHL, NUP160, ABCD3, BRIX1, AMD1, UBE2O, ZNF276, U2AF1, ITPKB, ARHGAP11B, SLC41A1, DDX21, SERTAD2, CSAD, RAB35, HGS, SIN3B, DNMT1, GDF11, ILF3, KIF1C, GCDH, IFRD1, UBE2H, PFKL, CLPTM1L, SUPT6H, MOCS3, FLII, SLC25A10, MEX3C, PRPF40A, RAB7A, FBN1, AQP3, NAGA, QPRT, SPRING1, DAGLB, KIF20A, TFRC, GCC1, DLGAP1, UBE2M, HNRNPDL, MAF1, MTRFR, DDX49, RNF19A, ACAP3, NUDC, TRMT44, EPPK1, RAD23A, MAD1L1, PGPEP1L, TUBA4A, ARFGAP1, SNX2, CLK2, IBA57, RALY, SAP30, RB1CC1, NCOR2, SLC25A44, ANKRD11, ASPH, RAD9A, AHCYL2, GOLGB1, SLC35A2, PTPN6, SLC7A6OS, ACOT7, PIK3R2, SETD6, SMARCC2, PIP5K1C, ZNF778, WASHC4, HELLS, VPS37A, GRWD1, DGCR8, NCAPH2, POLR1C, DDIT4, SLC16A1, NACA, TRAP1, SLC39A4, AEBP2, DDX27, RPS19, NT5C, CDKN1A, BAZ2A, PDZD8, RSRP1, RMDN3, GNB2, PITRM1, ZNF707, FNBP1, ATP13A3, MAZ, PRKDC, FEM1A, BRPF1, CLASRP, ICAM3, TM9SF3, POLR2C, NAT9, HSPA8, TUBB3, ZFC3H1, PTEN, AKIRIN2, SPCS1, RPS6KA1, CPEB4, DLX2, ACADM, MRPL12, HES6, CRTC2, JAG1, MEPCE, IMPDH2, GOLGA2, JUN, SLC9A1, SAC3D1, FOXK2, ANKRD17, WDR4, ZNF398, SPOUT1, HSP90AA1, PPP1R10, FTSJ3, CPSF1, LMAN2, INSIG1, RER1, SPAG5, EPOR, MATN1, MRPL41, PSTPIP1, BBS9, PDCD11, TXNL4B, TLE3, CPSF6, SLC30A9, MAP2K3, FABP12, BCR, SLAIN2, DGCR6L, IL21R, IQGAP3, MON2, DUS3L, AMZ2, C17orf100, RPS9, UBIAD1, DOCK4, SNX14, MAPKBP1, CCDC71L, TENM1, TSEN34, CDCA4, NDUFAF8, INTS8, KLF13, SLC37A4, APC2, MCM4, CAPRIN1, RPL12, PCYT1A, EPB41L4A, NUAK2, SLC20A1, TEDC2, CILP, CYB5R3, CLTA, NADK, RPS6KB1, RNPS1, RNASEH1, RPS2, ZNF646, DIAPH1, RUNX1, SCAF1, ASB6, SMG5, UBE2I, ELOA, GRINA, TNFRSF10D, CYTH3, CSNK1G2, ILRUN, POLR1E, ZBTB39, SLC30A1, LASP1, DNAJC30, HNRNPA0, STUB1, ZBTB5, ZC3H3, LAMC1, NSD3, BCL2L11, FAR1, LRRC14, RPS25, UBALD2, CEP350, ZNF490, JMJD6, ACACA, DALRD3, GRN, CHID1, RPAIN, OTUD7B, TMSB10, IER5, LMNB2, OSBPL8, TUBGCP2, ZNF142, RRP1B, RABL6, DBNL, SUCO, PLK1, NUP210, EGR1, SETD5, CPSF4, NAMPT, ASNS, MPRIP, CGN, TET3, GIPC1, SENP5, C19orf25, RPS6
